Source: Rummagene, which extracts columns of genes from supplementary tables. Genes are given as human symbols even where the study used another organism, and not in the table's order.

Genes (1341): ABCB10, ABHD18, ABR, ACACB, ACAD8, ACHE, ACSF2, ACSL1, ACSS2, ACTR1A, ACVR1B, ADAMTS1, ADAMTS19, ADARB1, ADAT1, ADAT2, ADCY1, ADGRL1, ADGRV1, ADNP2, ADRB1, ADRB3, AFDN, AGAP2, AGAP3, AHCYL2, AIMP2, AKAP10, AKAP11, ALB, ALDH1B1, ALDH3A2, ALDH9A1, ALKBH6, AMBRA1, AMER1, AMIGO2, AMOT, ANKRD28, ANKRD52, ANOS1, ANP32B, ANPEP, ANTXR1, ANXA2, AP1B1, AP2M1, AP4E1, API5, APLP2, APOL3, ARFGAP1, ARFGEF3, ARFRP1, ARHGEF11, ARL5A, ARMCX2, ARPC4, ARPIN, ARRB1, ARRDC1, ARSB, ASB1, ASB13, ASB6, ATAD2, ATF7IP2, ATG14, ATG5, ATG7, ATMIN, ATP11A, ATP2B4, ATP5MJ, ATP6AP1, ATP6AP2, ATP6V0D1, ATP9A, ATRIP, ATXN7L3, AXIN2, AXL, B4GALNT1, BAG1, BAIAP2, BAX, BBS4, BCAS3, BCL11B, BCL2, BCL2L1, BCL2L13, BCL7B, BHLHE40, BICRA, BICRAL, BIRC5, BMF, BRD10, BRD8, BRF1, BRF2, BROX, BRPF1, BTBD2, BTBD7, BTN2A1, BUB1, BUD31, C12orf57, C18orf21, C18orf54, C19orf47, C1QTNF1, C1R, C1RL, C1orf116, C1orf198, C1orf226, C21orf58, C6orf136, C6orf89, C8orf33, C9orf72, CABIN1, CACFD1, CACNA1H, CACNG4, CALB2, CALCR, CALR, CAMKMT, CAMTA2, CAND2, CANX, CAP1, CAPN3, CASZ1, CAV1, CAV2, CBL, CBX7, CCDC117, CCDC137, CCDC34, CCDC59, CCDC69, CCL8, CCN1, CCNB1IP1, CCND1, CCND2, CCNE2, CCNI, CCNL2, CCP110, CCSER1, CCT3, CCT5, CD59, CDC23, CDC25A, CDC42BPA, CDC42SE1, CDC42SE2, CDC5L, CDH13, CDH3, CDK19, CDK2, CDV3, CEACAM1, CEBPZOS, CELSR3, CEMIP2, CENPH, CENPM, CENPQ, CENPU, CEP120, CEP152, CEP164, CEP170, CEP95, CERS5, CES1, CFAP263, CGN, CHID1, CHLSN, CHMP1A, CHMP6, CHN2, CHRD, CIAPIN1, CIART, CIC, CIP2A, CIRSR, CLASRP, CLDN12, CLDN4, CLK1, CLK3, CLSTN1, CLUH, CMC2, CMC4, CMIP, CMPK1, CMTM3, CNEP1R1, CNIH3, CNN2, CNOT8, COBL, COG4, COIL, COL4A3, COL4A4, COL5A3, COL7A1, COMMD10, COQ8A, CORO1C, COTL1, CPEB2, CPM, CPOX, CPSF4, CPTP, CRAMP1, CREB3L4, CRHBP, CRIM1, CRKL, CRNKL1, CROT, CRTC2, CRYL1, CRYZ, CSNK1G2, CSNK2B, CSPG5, CSPP1, CSTF2, CTC1, CTDSP1, CTIF, CTNNB1, CTNNBIP1, CTNND2, CTR9, CTSL, CTTN, CTTNBP2, CXCL12, CXXC1, CYB561A3, CYB5B, CYB5R1, CYBC1, CYP26B1, CYP2U1, CYP8B1, CYRIB, DAG1, DBP, DCAF4L1, DCLRE1B, DDRGK1, DDX1, DDX3X, DDX52, DDX6, DEPDC5, DEPP1, DGCR2, DGUOK, DHCR7, DHDDS, DHX15, DHX29, DHX35, DHX37, DHX57, DIABLO, DICER1, DIP2B, DIP2C, DIXDC1, DKK1, DLD, DMPK, DNAAF5, DNAJA2, DNAJA4, DNAJB2, DNAJC7, DNAJC8, DNASE1L1, DNER, DNHD1, DNMBP, DNMT3A, DNPH1, DOCK1, DOCK2, DPAGT1, DPH1, DPP3, DPP9, DPY19L1, DPY19L2, DPYSL3, DRD1, DSEL, DTX3, DUS2, DVL3, DYRK2, E2F3, ECHS1, EDARADD, EDC3, EFCAB14, EGR1, EIF2B4, EIF2S3, EIF4E2, EIF4EBP2, EIF4G1, EIF4H, ELAPOR1, ELF4, ELL, ELN, ELOVL1, EML4, EMSY, ENDOV, ENGASE, ENO2, ENPP4, EPB41L2, EPB41L5, EPDR1, EPOP, ERBB4, ERG28, ERP29, ERV3-1, ESYT2, ETAA1, ETF1, ETNK1, ETS1, EVA1C, EXOC7, EXOSC5, EXTL2, EZH2, FAAP100, FADS2, FAF2, FAM107B, FAM13B, FAM168B, FAM20B, FAM219B, FAM234A, FAM241A, FANCA, FANCC, FANCD2, FAR1, FBXL16, FBXL4, FBXO16, FBXO41, FBXO7, FBXW8, FCGR2A, FCGRT, FCMR, FDX2, FGF2, FGFR1, FJX1, FLCN, FLYWCH1, FNDC1, FNIP2, FNTA, FOSL1, FOXC1, FOXK1, FOXL2, FSCN1, FXYD3, FZD10, G3BP2, GABBR2, GABPB1, GAK, GALNS, GALNT6, GAMT, GANAB, GARRE1, GAS6, GATAD1, GATB, GATD1, GC, GDAP1, GDAP1L1, GET4, GGA3, GID8, GIGYF1, GLOD4, GMEB2, GNAI2, GNAS, GNB1, GNB3, GNL2, GOLGA4, GOLGA8B, GON7, GPBP1L1, GPI, GPR153, GPRASP3, GPRIN1, GRAMD2B, GRAMD4, GRIP1, GRK3, GTF2F1, GTF2IRD2B, GTF3C2, GTF3C5, GTPBP10, GTSE1, GTSF1, HABP4, HARS2, HAS3, HAUS1, HBE1, HBP1, HCFC1, HDGFL2, HDGFL3, HDLBP, HEATR1, HEBP1, HECA, HELZ, HERC1, HES6, HFE, HGH1, HIF1AN, HINT2, HLA-DQB1, HMCN1, HMG20A, HMGXB4, HNRNPA1L2, HNRNPLL, HOMER1, HOMER2, HOMEZ, HPGD, HPS5, HRH1, HS6ST3, HSP90AA1, HSPA12A, HSPB2, HSPBP1, ICE1, ICMT, IER5L, IFT56, IFT74, IGF1R, IGF2, IGF2BP1, IGF2BP2, IGFBP2, IKBKB, IL17RA, IL17RC, ILF3, INCENP, INMT, INPP5B, INTS6, IP6K1, IP6K2, IP6K3, IPCEF1, IPPK, IRAG2, IRF2BP2, IRX3, ISM1, ITGB1, ITPK1, JADE1, JAGN1, JCAD, JMJD4, JOSD1, JPT1, JPT2, JRK, JUN, KANSL3, KCNC3, KCNK6, KCNS3, KCTD1, KCTD10, KCTD9, KDM5C, KDM6A, KDM6B, KHK, KHNYN, KIDINS220, KIF15, KIF1A, KIF21A, KIF26B, KIF2A, KIRREL1, KIZ, KLF4, KLHL12, KLHL2, KLHL24, KLHL26, KLHL27, KLHL7, KLHL8, KMT2D, KMT5C, KPNA1, KRABD4, KRT3, KRT6C, LAMA1, LAMA4, LAMB1, LAMTOR4, LATS1, LCLAT1, LCORL, LGALSL, LIMA1, LIMCH1, LIPG, LMAN2L, LMNA, LMNB1, LMNB2, LNPK, LRP2, LRPPRC, LRRC1, LRRC14, LRRC61, LSS, LUC7L3, LYPLA2, LYRM1, LYSMD1, MACIR, MADD, MAF1, MAFF, MAFK, MAGEA6, MAML2, MAML3, MAMLD1, MAN1A1, MAP1LC3B, MAP3K13, MAP3K20, MAP4K5, MAPDA, MAPKBP1, MARVELD2, MAU2, MAZ, MBD6, MBOAT7, MBP, MBTPS1, MC1R, MCAM, MCC, MCM10, MCM9, MEAK7, MED18, MED20, MED23, MED29, MEP1A, MESD, MESP1, METAP2, METTL26, MEX3A, MEX3C, MFSD12, MGA, MGAT3, MIB1, MICAL1, MICALL1, MICU1, MIEF1, MINDY2, MINDY4, MKNK1, MLEC, MMP17, MOB3B, MOB3C, MOK, MON2, MPDU1, MPDZ, MPPED2, MPV17L2, MRE11, MRFAP1L1, MRPL14, MRPL28, MRPL32, MRPL33, MRPL43, MRPL49, MRPL51, MRPS2, MRPS34, MRPS9, MRTFA, MRTO4, MSANTD2, MSR1, MTCL1, MTCP1, MTERF1, MTF2, MTFR2, MTG1, MTHFD2, MTHFSD, MTMR6, MTPN, MTRR, MUCL1, MX1, MXD1, MYBBP1A, MYD88, MYEF2, MYEOV, MYH4, MYLIP, MYO5C, MYO6, MYORG, NAA20, NAA25, NAA60, NAAA, NADK, NAGPA, NAP1L1, NAP1L4, NAT10, NATD1, NAV3, NBPF15, NCAN, NCBP1, NCDN, NCK1, NCK2, NDFIP1, NDRG1, NDRG3, NDUFA3, NDUFS6, NECTIN2, NELFCD, NETO2, NEURL1, NEUROG2, NF2, NFATC1, NFATC2IP, NFKBIA, NFS1, NGLY1, NHLH1, NHLRC3, NIF3L1, NINJ1, NIPA2, NIPAL3, NIPSNAP2, NLRP2, NME1, NMNAT1, NOAZFP, NOB1, NOL11, NOL7, NOMO2, NOMO3, NOP2, NOTCH2, NPLOC4, NPM1, NPM3, NPRL3, NPTX1, NR2C2AP, NR2F1, NRXN3, NSDHL, NT5DC3, NUAK1, NUB1, NUBP2, NUBPL, NUP58, OAS2, OCRL, OGG1, OPRL1, OR8G5, ORMDL1, OS9, OSBP, OTUB1, OVCA2, OXCT1, PACS2, PAK1, PALLD, PANK4, PAPOLA, PAQR4, PARD3, PARG, PARP12, PARP14, PAX2, PBX1, PCBD1, PCCA, PCGF2, PCNX4, PCP4, PCSK2, PCSK7, PDCD6, PDCD6IP, PDE1A, PDGFRB, PDP1, PDRG1, PDS5A, PDXDC1, PDZD11, PEA15, PELI3, PES1, PFAS, PFKFB2, PFKFB3, PFKM, PGD, PGM1, PHF10, PHLDB3, PHTF2, PIEZO1, PIEZO2, PIGQ, PIK3C2B, PIK3C3, PIK3IP1, PIK3R3, PIP5K1A, PIP5K1C, PITPNA, PLA1A, PLEKHG4, PLEKHG6, PLPBP, PLPP2, PLPPR2, PLSCR4, PLXNA2, PMM2, PNPLA6, PODXL, POFUT1, POGZ, POLA2, POLD3, POLR1B, POLR1D, POLR2J, POLR3A, POP4, PPP1R13B, PPP1R9A, PPP2R5C, PPP4R1, PRADC1, PRAF2, PRAG1, PRDM14, PRDM15, PRDM2, PRDM4, PRDX6, PRELID3B, PREP, PRKAB1, PRKAR1A, PRKAR1B, PRKCA, PRKCSH, PRKDC, PRKRIP1, PRMT2, PRMT2IP, PRMT5, PRMT9, PROSER1, PROSER3, PRPF38B, PRPF4, PRR15L, PRRC2B, PRUNE1, PRXL2B, PSMD7, PSME1, PSME3, PTGES, PTPA, PTTG1IP, PUDP, PWWP2A, PXMP4, PXYLP1, PZP, QPRT, RAB10, RAB11FIP5, RAB15, RAB29, RAB3GAP1, RAB5B, RAB6B, RABL6, RAC1, RAE1, RALGAPB, RAN, RANGAP1, RAPGEF5, RARG, RASGEF1A, RBL1, RBM25, RBM38, RBM39, RBM48, RBSN, RCC2, RCCD1, RCE1, RCHY1, RDH14, RDX, REEP3, RFC4, RFX1, RGS4, RHEB, RHNO1, RHOU, RIC1, RMDN3, RNF103, RNF144B, RNF157, RNF169, RNF215, RNF220, RNF40, RNF44, ROBO2, RPL19, RPL22, RPL24, RPL27A, RPL31, RPL41, RPRD1B, RPS12, RPS20, RPS23, RPS6KA4, RPS6KB2, RRM2, RRP1, RTF1, RTL10, RUBCN, RUFY1, RUNX2, RXRB, S100A16, SAA2-SAA4, SAA4, SACM1L, SARAF, SASH3, SAYSD1, SCAF8, SCAMP5, SCARA3, SCARB2, SCARF1, SCPEP1, SCRIB, SCRN1, SDAD1, SDF4, SDS, SEC11A, SEC16A, SELENOI, SELENOS, SERAC1, SERF2, SERPINB8, SERPIND1, SERPINH1, SETD4, SFN, SFRP5, SGCB, SGK1, SGTA, SH3BGR, SH3GLB2, SH3PXD2A, SHANK2, SHC1, SHISAL1, SHLD2, SHPRH, SHROOM3, SIAH2, SINHCAF, SIPA1L2, SIX4, SKA2, SKIDA1, SLC11A2, SLC12A7, SLC12A9, SLC19A1, SLC1A3, SLC1A5, SLC23A2, SLC25A22, SLC25A36, SLC25A39, SLC25A42, SLC26A1, SLC2A8, SLC35A5, SLC35E1, SLC35E3, SLC35F2, SLC35F6, SLC38A1, SLC38A12, SLC38A7, SLC39A10, SLC41A1, SLC44A5, SLC5A6, SLC60A1, SLC60A2, SLC66A2, SLC6A8, SLC8B1, SLCO1C1, SMAD3, SMARCAL1, SMG7, SMIM13, SMIM21, SMURF1, SNAP23, SNAPC2, SNAPIN, SNCA, SNORC, SNPH, SNRK, SNRPB, SNRPC, SNU13, SNX14, SNX15, SNX33, SNX4, SOBP, SOX4, SOX9, SP100, SP2, SPAG1, SPARCL1, SPATA33, SPATA7, SPCS1, SPEN, SPIN4, SPINK5, SPOCK1, SPOUT1, SPR, SPTBN1, SREBF2, SRP68, SRP9, SRSF6, SSB, SSNA1, ST6GALNAC6, ST8SIA6, STC1, STIL, STK24, STK4, STMN3, STRADB, STX2, STXBP3, SUGP2, SUN1, SUN2, SUOX, SUPT16H, SUPT3H, SUPT5H, SUPT6H, SVEP1, SYDE2, SYT13, TAF1A, TAF1L, TAF4B, TAFA4, TAS2R20, TAX1BP3, TBC1D22B, TBC1D32, TBC1D9B, TBCK, TBL1XR1, TC2N, TCF19, TCF20, TCF7L2, TDRD1, TEAD2, TEC, TECPR2, TENT5A, TENT5C, TERF1, TERF2IP, TET2, TFF3, THAP10, THAP11, THAP3, THEM6, THOC2, THOC3, THUMPD3, THY1, TIAL1, TIE1, TIGAR, TIMM10B, TIMM13, TIMM23, TIMP3, TIPARP, TK2, TKFC, TLCD4-RWDD3, TLE3, TLE4, TLK1, TM4SF1, TM7SF3, TMA16, TMC5, TMEM11, TMEM120B, TMEM127, TMEM129, TMEM161B, TMEM184B, TMEM214, TMEM245, TMEM250, TMEM268, TMEM39B, TMEM43, TMEM52, TMEM54, TMEM94, TMPO, TMUB2, TMX2, TMX3, TNC, TNFAIP1, TNFAIP2, TNIP2, TNRC6A, TNS3, TOB1, TOB2, TOLLIP, TOMM5, TOMM6, TOMM70, TOP3A, TP53BP1, TP53I11, TP53I13, TPCN2, TPM2, TPP1, TPRN, TPX2, TRAF3IP2, TRAF7, TRAK1, TRAM2, TRIB1, TRIM14, TRIM25, TRIM32, TRIM59, TRIT1, TRMT10A, TRMT1L, TRMT61A, TROAP, TSHZ3, TSPAN17, TSPAN31, TSR1, TTC14, TTC17, TTC38, TUBA1A, TUBGCP3, TULP3, TUSC2, TWF1, TXNDC15, TYRO3, UAP1L1, UBE2A, UBE2D3, UBE2J1, UBE2Z, UBE4B, UBL4A, UBQLN4, UBTD2, UBXN1, UBXN2B, UBXN8, UCK1, UGT2B7, UHMK1, ULK2, UNC119, UNC45A, UNG, UNK, UQCC3, UQCRB, URI1, USF1, USP15, USP19, USP24, USP28, USP40, UTP11, UVRAG, UXS1, VASH1, VASN, VAT1, VEZF1, VGLL4, VPS13C, VPS13D, VPS41, VPS4B, VRK1, VSTM2L, VTI1A, VWCE, WAC, WAPL, WARS1, WDFY3, WDR1, WDR11, WDR18, WDR19, WDR4, WDR45, WDR45B, WDR47, WIPI2, WLS, WNT5A, WTAP, WWP1, XPA, XPOT, XXYLT1, XYLB, XYLT2, YAF2, YEATS4, YKT6, YLPM1, YOD1, YTHDC2, YTHDF1, YY1AP1, ZBTB11, ZBTB2, ZBTB24, ZBTB33, ZBTB38, ZBTB4, ZBTB46, ZBTB47, ZBTB7A, ZBTB7C, ZC3H12C, ZC3H18, ZC3H7B, ZCCHC10, ZCCHC14, ZCCHC2, ZDBF2, ZDHHC1, ZER1, ZFAND6, ZFP41, ZFP90, ZFP91, ZFYVE21, ZMPSTE24, ZNF10, ZNF101, ZNF142, ZNF18, ZNF184, ZNF211, ZNF24, ZNF253, ZNF282, ZNF3, ZNF304, ZNF317, ZNF331, ZNF343, ZNF37A, ZNF436, ZNF444, ZNF473, ZNF511, ZNF512B, ZNF530, ZNF559, ZNF563, ZNF599, ZNF605, ZNF644, ZNF652, ZNF655, ZNF707, ZNF713, ZNF738, ZNF764, ZNF771, ZNF776, ZNRD2, ZRANB2, ZSCAN22, ZSCAN32, ZSWIM4
Column: JCMM-24-11254-s001.xlsx-Supplementary_Table_1-starbase
Caption: Table S1  Click here for additional data file

Genes (447): AARD, ABHD17B, ABHD17C, ABITRAM, ACADSB, ACBD7, ACSM3, ADAM18, ADAMTS9, ADGRD2, ADGRG1, ADORA3, AFMID, AGBL3, AGK, AGO2, AKAP19, AKR1E2, ALDH8A1, AMTN, ANAPC7, ANKRD18A, ANKRD30B, AOPEP, APOD, ARFIP1, ARHGEF26, ARL14, ARL6, ARMCX4, ASH1L, ATP5MG, ATP6V1B1, ATP8B4, ATR, AWAT2, BACH1, BAZ1A, BLOC1S5, BOC, BRD2, C5, CABP7, CAMKMT, CAPS2, CARMIL1, CCDC102B, CCDC150, CCDC169, CCDC186, CCDC7, CCDC89, CCN6, CCP110, CCT2, CD1E, CDKN1C, CEACAM5, CEP112, CEP128, CEP19, CEP41, CEP57L1, CEP95, CFAP47, CFP, CHD9, CIB1, CKB, CLASP1, CLASP2, CLEC12B, CLEC4M, CLHC1, CNGA4, CNOT11, CNOT4, COL1A2, COL24A1, COLGALT1, COLGALT2, COQ8B, COX7A2L, CRACDL, CREBRF, CRELD2, CRISP1, CST9, CSTL1, CXCL5, CYP2C18, DACH2, DAZAP1, DCAF8, DCLK1, DCUN1D1, DEF8, DEGS1, DENND10, DGKB, DHRS9, DHX33, DMBT1, DMBX1, DNAAF6, DNAI7, DNAJA3, DNAJB1, DNAJC2, DNAJC24, DNMT3L, DOK5, DPY30, DRC3, DROSHA, DSE, DSG1, E2F5, EBF1, EEA1, EFCAB11, EGFLAM, ELK3, EMC8, EME1, ENPP3, EOLA1, EPHA5, ERBIN, EREG, ETFBKMT, EVPLL, EXOC4, EXOC6, FAM110B, FAM135B, FAM149A, FAM217B, FAM222A, FAN1, FANCD2OS, FAXDC2, FBXO42, FILIP1, FSTL5, GBP5, GCOM1, GDE1, GDF5, GFOD1, GIMAP7, GLYR1, GPALPP1, GPATCH2L, GPHRA, GPM6A, GPR84, GRIA2, GRM7, GTF2H2C_2, GTF3A, HAND2, HASPIN, HCAR1, HERC6, HEXB, HHIPL2, HLA-DMB, HLTF, HMGN3, HNRNPR, HOXA9, HOXD10, HYAL4, HYDIN, HYKK, HYPK, ICE2, IL17RE, IL23R, INIP, INTS14, IQCF3, IQUB, ITIH6, ITPR1, ITPRID2, ITSN1, KANK1, KATNBL1, KDELR2, KHDRBS2, KIF23, KIZ, KLRC2, KMT2C, KRT222, KRTAP4-1, KRTAP9-9, LAPTM4A, LCK, LDB2, LGALSL, LGI4, LHCGR, LHFPL3, LRRC3B, LRRIQ1, LYPLAL1, LYST, LYZ, MAEL, MAK, MAP3K19, MAT2A, MBD1, MCMDC2, MCU, MED4, MED6, MEIOC, MFAP1, MIA, MICU3, MIMS1, MLLT10, MOBP, MOV10L1, MRPL9, MS4A5, MTARC1, MUS81, MZT1, NAA60, NABP1, NDUFAF6, NELFCD, NGEF, NID2, NIPBL, NKPD1, NME7, NME8, NME9, NPHP3, NPL, NPPA, NR1I2, NREP, NRP1, NSG1, NTNG1, NUTF2, NYAP2, ORC2, ORC5, ORC6, OSR2, OTOGL, OXNAD1, P3H2, PABPC1, PACRG, PARP16, PAXBP1, PBOV1, PCNX4, PDE1C, PEX11A, PGK1, PHKA1, PHLDB2, PICALM, PIEZO2, PITHD1, PIWIL4, PLEKHG1, PM20D2, PMPCB, PNISR, POGLUT1, PPP1R1C, PPP1R21, PPP1R27, PPP2R5E, PPP3CA, PRAMEF18, PRAMEF22, PRCD, PRDM10, PRG4, PRIMPOL, PROM1, PSORS1C1, PTPN20, PTPRA, PTPRS, PUS7, RAP1A, REDIC1, RESF1, RFK, RGSL1, RHOA, RIC1, RIN3, RMC1, RNASEL, RNF17, RPAP2, RPP30, RSPH3, RUBCNL, RXRG, RYR2, SAFB, SART3, SAXO6, SCAF11, SCAF4, SEC16B, SECISBP2, SENP7, SFSWAP, SKIDA1, SLA, SLAMF7, SLC17A3, SLC17A8, SLC18B1, SLC1A7, SLC2A4, SLC33A1, SLC3A1, SLC4A10, SLC5A12, SLC6A16, SLC9B1, SLF2, SMCO3, SMIM14, SMYD5, SNAP91, SOSTDC1, SOWAHA, SPEF2, SPIDR, SPMIP4, SPRED2, SPTA1, SREK1, SRPRB, SRR, SRRM3, SRSF11, SRSF9, SSX3, STAT4, STEAP4, STK38, STPG1, SUCO, SULF1, SUPT20H, SYNE1, SYT16, SYT9, SZRD1, TACC1, TAF1, TAF9, TANC2, TASOR2, TBC1D7, TBX1, TBX19, TCAIM, TCEANC2, TERF2, TESK2, TFAP2D, TGIF1, THRSP, THSD7B, TICRR, TINAG, TMA7, TMEM144, TMEM14C, TMEM178A, TMEM202, TMEM229A, TMEM255A, TMLHE, TMPRSS11E, TMSB15B, TMTC1, TOP2B, TPM1, TRAPPC13, TRAPPC8, TRIM10, TRIM21, TRIM24, TRIM6, TRIQK, TRPM6, TTBK2, TTC23L, TTC9B, U2SURP, UBASH3A, UBE2G2, UBE3D, UFL1, UQCC4, USH2A, USP29, USP34, VIT, VPS45, VSTM4, WBP1, XRN2, ZC2HC1B, ZNF112, ZNF14, ZNF160, ZNF169, ZNF181, ZNF235, ZNF254, ZNF292, ZNF302, ZNF318, ZNF322, ZNF485, ZNF506, ZNF574, ZNF582, ZNF630, ZNF680, ZNF709, ZNF816, ZNG1E, ZSCAN26, ZSCAN32
Column: JCMM-24-11254-s001.xlsx-Supplementary_Table_1-microRNA
Caption: Table S1  Click here for additional data file

Genes (23): ALKAL1, ANKRD36C, CAVIN2, CCN4, CNTNAP4, CORIN, DENND1B, DEPDC4, DIPK1A, EEF1AKMT4-ECE2, FAM177B, MAB21L4, OGA, POLR2F, PRR27, PTHLH, RAD51B, RNF180, RO60, SLC49A4, SLC4A8, TBC1D7-LOC100130357, ZSCAN26
Column: JCMM-24-11254-s001.xlsx-Supplementary_Table_1-miRDB
Caption: Table S1  Click here for additional data file

Genes (9): ATP23, CTDSPL2, FAM120C, IFFO1, PCDH17, PLPPR4, PLPPR5, PTPRO, TMEM266
Column: JCMM-24-11254-s001.xlsx-Supplementary_Table_1-mirDIP
Caption: Table S1  Click here for additional data file

Genes (1957): AADACL3, ABCA10, ABCA3, ABCB1, ABCB11, ABCC1, ABCC11, ABCC12, ABCC2, ABCF2, ABCG8, ABHD15, ABHD18, ABTB2, ACE, ACKR4, ACOT13, ACOT2, ACP6, ACP7, ACSBG1, ACSS1, ACTC1, ACTL6A, ACTR5, ACTRT3, ADAM22, ADAM23, ADAMTS14, ADAMTS16, ADAMTS18, ADAMTS2, ADAP1, ADCY2, ADCYAP1R1, ADD2, ADGRA1, ADGRA2, ADGRD1, ADGRG5, ADGRL1, ADGRL2, ADGRL3, ADGRV1, ADIPOQ, ADRA2B, AFAP1L1, AFF2, AGAP1, AGER, AGO3, AGTRAP, AGXT, AHRR, AJAP1, AKAIN1, AKAP4, AKAP5, AKR1C2, ALDH1A3, ALDH6A1, ALG14, AMER2, AMER3, AMN, ANAPC16, ANG, ANGPTL3, ANGPTL7, ANKH, ANKMY1, ANKRD18B, ANKRD22, ANKRD24, ANKRD33B, ANKRD34B, ANKRD36, ANKRD45, ANKRD55, ANKRD9, ANKS6, ANO4, ANXA6, AP1AR, AP1S1, AP3B2, APBA3, APCDD1, APOC3, APOF, APOH, AQP10, AQP4, AQP6, AQP7, AR, ARAP1, ARFGEF3, ARHGAP10, ARHGAP26, ARHGAP29, ARHGAP30, ARHGAP45, ARID3A, ARID3B, ARL14EPL, ARL6IP4, ARL8B, ARPC2, ARPC4-TTLL3, ARRDC2, ARRDC5, ARSI, ARSL, ART4, ASAP3, ASB15, ASCC1, ASCL4, ASF1A, ASPA, ASPHD2, ASPNAT, ASTN2, ASXL2, ATAD3B, ATF6B, ATG2B, ATG4C, ATIC, ATOH8, ATOX1, ATP10A, ATP10B, ATP13A4, ATP1B3, ATP1B4, ATP2A2, ATP2B3, ATP5MC1, ATP5MF-PTCD1, ATP6V1C1, ATP6V1G2, ATP8A2, ATPAF1, AVPR1A, AZI2, B3GALT1, B3GALT5, B3GNT6, B4GALNT3, B4GALT7, BAALC, BACE2, BAIAP3, BATF2, BCAS1, BDKRB2, BHLHA15, BHMT, BLVRA, BMP10, BMP6, BMP8A, BMPR1B, BMS1, BOD1, BOD1L2, BORCS8, BRD7, BRD9, BRIP1, BRMS1L, BRS3, BSND, BTD, BTN1A1, BTN3A2, C10orf105, C11orf21, C11orf24, C11orf87, C12orf76, C16orf54, C18orf32, C1QL4, C1QTNF7, C1orf115, C1orf216, C1orf35, C1orf50, C20orf144, C22orf23, C22orf42, C2orf15, C2orf72, C3, C3orf62, C4orf17, C4orf33, C5AR2, C6orf141, C8A, CA8, CABCOCO1, CABLES1, CACNA1B, CACNA1C, CACNA1E, CACNA2D1, CALN1, CAMK2N1, CAMKV, CARD11, CARHSP1, CASS4, CATSPER4, CAVIN2, CBLL1, CBS, CBX6, CCAR2, CCDC107, CCDC127, CCDC13, CCDC134, CCDC144A, CCDC169-SOHLH2, CCDC171, CCDC174, CCDC177, CCDC191, CCDC198, CCDC33, CCDC38, CCDC43, CCDC71L, CCDC77, CCDC80, CCL18, CCL22, CCN5, CCS, CCZ1B, CD180, CD1D, CD200R1, CD226, CD244, CD2BP2, CD300LG, CD38, CD3D, CD84, CD86, CD8A, CDC40, CDC73, CDH6, CDHR2, CDK1, CDK13, CDKAL1, CDKN2AIP, CDPF1, CEACAM19, CEBPE, CEBPG, CEMIP, CEND1, CENPI, CENPL, CENPP, CENPS-CORT, CENPU, CEP126, CEP162, CEP43, CEP57, CEP63, CEP68, CEP72, CEP78, CEP89, CERKL, CES4A, CFAP20, CFAP410, CFAP97, CFAP97D1, CFC1, CFHR2, CFHR4, CHCHD4, CHCHD5, CHEK1, CHIC2, CHMP3, CHP2, CHRFAM7A, CHRM1, CHRM3, CHRNA7, CHRNB3, CHST12, CHST4, CHST6, CHST9, CIB2, CISD2, CKAP2L, CLCN4, CLDN18, CLDN2, CLDN8, CLEC17A, CLEC1B, CLEC4C, CLIC5, CLMN, CLPB, CLU, CLVS2, CLYBL, CMC1, CNDP2, CNIH4, CNKSR3, CNOT2, CNP, CNPPD1, CNRIP1, CNTF, CNTNAP3, CNTNAP3B, CNTNAP5, COA5, COA7, COA8, COL13A1, COL23A1, COL25A1, COL8A2, COL9A3, COLEC11, COPS3, COPS6, COPS8, COQ3, COQ7, COQ8A, CORO7, CORT, COX15, COX18, COX6B1, COX7B, COX8C, CPAMD8, CPLX3, CPNE2, CPSF2, CPSF4L, CPTP, CR1, CRB2, CRCP, CREBZF, CRHR2, CRIPT, CRPPA, CRTAP, CSF2RA, CSGALNACT2, CSNK1A1, CSNK1A1L, CSTB, CT83, CTAGE8, CTNNA3, CTNNBL1, CTNS, CTSV, CYB561D1, CYB5R4, CYFIP2, CYP19A1, CYP24A1, CYP2B6, CYP3A4, CYP4F2, CYP4F3, CYP4X1, CYP7B1, CYRIA, CYTH4, DACH1, DARS2, DAZ1, DAZ2, DAZ3, DAZ4, DBNL, DBT, DCAF17, DCAF4, DCAF5, DCLK2, DCTN5, DCUN1D5, DDA1, DDHD1, DDX11, DDX19A, DDX19B, DDX20, DDX4, DDX51, DEFB105A, DEFB105B, DEFB107A, DEFB107B, DEFB134, DENND2A, DENND2B, DENND6B, DEPDC1, DEPTOR, DGKI, DGKQ, DHRSX, DHX40, DIP2A, DIPK1C, DIRAS2, DLEC1, DLGAP2, DMD, DMGDH, DMXL1, DNAAF10, DNAAF11, DNAAF5, DNAAF6, DNAH10, DNAH17, DNAI1, DNAJB13, DNAJB4, DNAJB5, DNAJC10, DNAJC21, DNASE1L2, DNASE2B, DNM1, DOCK11, DOLPP1, DPH3, DR1, DRAXIN, DRC5, DRC9, DRG1, DSG3, DSG4, DTD2, DTX3L, DUOXA2, DUSP10, DUSP22, DUXA, DYM, DYRK3, DYRK4, DZANK1, EBF2, EBF4, ECHDC2, EDN3, EEF1AKMT2, EFCAB5, EFCAB6, EFR3B, EFS, EHD4, EIF2A, EIF2AK2, EIF2B1, EIF3H, EIF4E, EIF4E3, EIF5AL1, ELF2, ELFN1, ELK1, ELMOD1, ELOA, ELOVL6, EMC2, EMC3, EMID1, EMILIN2, EMSY, EMX1, ENDOD1, ENO4, ENPP6, ENTREP2, EOMES, EPHA6, EPHX2, EPM2A, EPOP, EPPK1, ERCC6L, ERN1, ERP27, ERVMER34-1, ESCO2, ESF1, ESPNL, ESS2, ETFBKMT, ETV3, EVC, EVL, EXOC6B, EXOSC6, EYS, F13A1, F2RL3, F8, F9, FABP3, FAF1, FAIM2, FAM110C, FAM114A1, FAM120B, FAM133A, FAM163B, FAM216B, FAM221B, FAM227A, FAM234A, FAM3B, FAM47E, FAM53A, FANCB, FANCD2OS, FANCM, FARSB, FASTKD2, FASTKD4, FAT2, FAT3, FAXC, FAXDC2, FBLN7, FBXL22, FBXL8, FBXO22, FBXO3, FBXO40, FBXO47, FCGR3B, FCMR, FCRL4, FCRL6, FCSK, FDX1, FDX2, FDXACB1, FFAR4, FGF11, FGFR1OP2, FIBCD1, FKBP14, FKBP15, FKBP4, FLNB, FMC1-LUC7L2, FMO2, FMO3, FNDC3B, FNDC7, FNDC9, FOCAD, FOXC2, FOXD2, FOXL1, FOXL2NB, FOXP1, FOXR2, FPR1, FRA10AC1, FREM1, FRK, FRMD1, FRMPD3, FRRS1L, FSD2, FSTL4, FTO, FUBP1, FUNDC2, FUT2, FUT9, FXR1, FYCO1, FYTTD1, G6PC1, GAB2, GABRA2, GABRB1, GABRB2, GABRQ, GAGE1, GAL3ST3, GALNT13, GALR1, GAREM1, GARIN1A, GAS7, GATA5, GATB, GBGT1, GBP2, GBP4, GBP6, GBX1, GCC1, GCNT1, GDF7, GEMIN4, GFI1, GGACT, GHR, GIN1, GINM1, GIT2, GJA3, GJA5, GJA9, GJD3, GLI4, GLRA3, GLRX2, GNB1L, GOLGA6A, GOLGA6B, GOLGA6C, GOLGA6D, GOLGA6L10, GOLGA6L4, GOLGA7B, GOLGA8H, GOLGA8J, GOLGA8K, GOLGA8M, GOLGA8N, GOLGA8O, GOLGA8R, GORAB, GPA33, GPALPP1, GPHRB, GPKOW, GPLD1, GPN1, GPR141, GPR151, GPR157, GPR161, GPR173, GPR180, GPR183, GPR20, GPR25, GPR26, GPR35, GPR37L1, GPR61, GPR63, GPR65, GPR75, GPR75-ASB3, GPR78, GPR83, GPRIN2, GRAMD2A, GRAP2, GRIN2B, GRK3, GRK7, GRM4, GRM6, GSC2, GSR, GSTK1, GSTM2, GSTM3, GSTM4, GSTO2, GSX1, GTF2E1, GTPBP6, GTPBP8, GUF1, GXYLT2, GYG1, GYPA, GZMB, H1-2, H2AC12, H2AC18, H2AC19, H2BC11, H2BC15, H2BC17, H2BC5, H3C10, H3C8, H4C3, HACD1, HAP1, HAPLN3, HARBI1, HAVCR1, HBS1L, HCAR1, HDAC2, HDAC4, HDC, HEATR6, HEBP2, HEMK2, HEPH, HERC2, HERPUD2, HES2, HEYL, HGFAC, HGH1, HHLA1, HIF1A, HINT1, HLA-A, HLA-DOA, HLA-DOB, HLF, HM13, HMGB1, HMGB2, HMGN2, HMGN5, HMX1, HNF1A, HNF4A, HNRNPD, HOOK3, HOXD11, HOXD4, HPCAL4, HPSE2, HPX, HRH3, HRK, HS3ST1, HS6ST1, HSF5, HSPA2, HSPA4, HSPA4L, HSPBAP1, HTR2A, HTR5A, HTRA3, HYI, IDH3A, IFFO2, IFNE, IFT54, IGF2R, IGFBPL1, IGSF10, IKBKE, IKZF3, IL12B, IL17RD, IL1RAPL1, IL25, IL5RA, IL7R, IL9R, ILKAP, IMMT, IMP4, IMPA1, INAVA, ING1, INHBA, INKA2, INSYN2B, INTS12, IQSEC3, IRAG1, IRF5, IRF6, IRF8, IRGQ, IRS4, ISLR, ISLR2, IST1, ISY1-RAB43, ITGA2B, ITGAL, ITGAV, ITIH5, ITIH6, ITM2B, ITPA, ITPRIPL1, IVL, IYD, JADE2, JCAD, JPH2, KARS1, KBTBD11, KBTBD12, KCNA3, KCNA7, KCNB1, KCNB2, KCND2, KCNE1, KCNH5, KCNIP4, KCNJ10, KCNJ15, KCNJ6, KCNK12, KCNMB1, KCNMB3, KCNMB4, KCNQ3, KCNV1, KCTD16, KDM1B, KDM5B, KIAA0586, KIAA1549L, KIAA1614, KIAA1755, KIF1C, KIF6, KIRREL1, KLB, KLF10, KLHL23, KLHL30, KLHL36, KLHL38, KLHL5, KLRC3, KLRC4, KLRG2, KMO, KNSTRN, KREMEN1, KRT77, KRT83, KRTAP19-1, KRTAP19-8, KRTAP4-9, KRTAP9-7, LAD1, LAIR1, LAMC3, LAMTOR3, LANCL2, LANCL3, LAYN, LCAT, LCE3D, LCMT2, LCN10, LCOR, LCT, LEPROTL1, LGI2, LHFPL4, LHPP, LHX4, LHX9, LILRA1, LIPC, LIPH, LIX1, LLPH, LMBRD2, LMO3, LMO4, LMTK2, LNPK, LPCAT2, LRIG2, LRP10, LRRC3, LRRC38, LRRC40, LRRC4C, LRRC8C, LRRN4CL, LRSAM1, LRTM3, LSG1, LTB4R, LUC7L2, LUZP2, LY75, LY75-CD302, LY9, LYRM4, LYRM7, LYRM9, M1AP, MAB21L4, MADCAM1, MAEA, MAFG, MAG, MAGEB16, MAL, MALSU1, MALT1, MAMDC4, MAN2B2, MANBA, MAP2K6, MAP3K19, MAP7, MAPK10, MAPK8, MAPK8IP2, MARK4, MATN1, MB, MBD5, MBOAT1, MC2R, MCHR2, MCM3AP, MCOLN3, MCRIP1, MCTS1, MDM2, MED17, MED30, MED7, MEGF6, MEGF8, MEI4, MELK, MEMO1, METTL15, METTL22, METTL24, METTL6, MFF, MFSD2B, MGAT1, MGAT4C, MGAT5, MGP, MIA3, MICA, MICAL2, MIEF2, MIGA2, MINDY2, MIOS, MLC1, MLH1, MLKL, MMAB, MMD2, MMP15, MMP19, MMUT, MOCOS, MOCS1, MORC2, MPHOSPH9, MPIG6B, MPL, MPLKIP, MPPED1, MRE11, MRM2, MRO, MRPL17, MRPL36, MRPL46, MRPL52, MRPS11, MRPS23, MRPS30, MSANTD3, MSANTD4, MSC, MSRB1, MT1A, MTAP, MTCL1, MTHFD1, MTHFD1L, MTMR3, MTPAP, MUC7, MYO18A, MYO1E, MYO1F, MYO1H, MYOM1, MYOM2, MYORG, MYOZ3, NAA11, NAA38, NALF1, NANOS1, NAPG, NARF, NARS1, NATD1, NBPF3, NCAPG2, NCAPH, NCAPH2, NCCRP1, NCKAP1L, NCR3LG1, NDC1, NDST1, NDUFAF5, NDUFB4, NDUFB9, NDUFS1, NDUFS7, NDUFV2, NDUFV3, NECTIN3, NEDD4L, NEK10, NEK4, NELL2, NEMP1, NEU1, NEUROG3, NEXMIF, NFAM1, NFATC3, NFIC, NGB, NHP2, NHSL2, NIFK, NIPSNAP3B, NKD1, NKRF, NKX6-3, NLGN1, NLGN4X, NLRP10, NME1-NME2, NME2, NMNAT2, NMNAT3, NMRK1, NMT1, NMUR2, NOC4L, NOD2, NODAL, NOL9, NOP53, NOPCHAP1, NOS1AP, NOVA2, NOX5, NPAP1, NPC2, NPEPL1, NPFFR1, NR1H2, NR3C2, NR4A3, NRDE2, NRG2, NRG4, NRIP3, NSD3, NSL1, NSMCE1, NSUN3, NSUN4, NT5C1A, NT5C2, NTAQ1, NTHL1, NUCLEOLIN, NUDCD2, NUDT3, NUP188, NUP42, NUP62CL, NUP93, NUTM2D, NWD1, NXN, NXPE1, NXPH3, OARD1, OAZ2, OGFOD1, OGFOD3, OIT3, OLFM4, ONECUT1, OPRK1, OR10G8, OR2T2, OR7A17, ORAI1, ORC4, ORC6, ORM1, OTOG, OTUD5, OTUD7A, OTULIN, P2RX7, P2RY1, P2RY2, PAGR1, PAICS, PAK3, PAK4, PAMR1, PANK2, PAOX, PAPPA2, PAQR3, PARL, PARM1, PARP2, PARP3, PATE2, PATE4, PAX1, PAX6, PAX8, PCDH1, PCDHB15, PCDHB2, PCDHB7, PCF11, PCK1, PCNX2, PCNX4, PCSK9, PCTP, PCYT1A, PCYT1B, PDCL, PDE11A, PDE12, PDE6A, PDGFD, PDK3, PEAR1, PEDS1, PEX26, PEX5L, PFN1, PFN3, PGAP4, PGBD1, PGBD4, PGM2, PGPEP1, PHACTR1, PHB2, PHF3, PHF7, PHIP, PHKA2, PIANP, PIAS1, PIAS2, PIGP, PIGZ, PIK3C2A, PIK3CD, PIK3R6, PIWIL3, PKD1L2, PKNOX1, PLA2G2C, PLA2G2D, PLA2G3, PLA2G7, PLAAT3, PLAC8, PLBD2, PLCE1, PLCG2, PLCXD1, PLCXD3, PLD5, PLEKHA3, PLEKHA8, PLEKHG2, PLEKHO1, PLG, PLLP, PLPP4, PLPPR4, PLPPR5, PLSCR1, PLXDC2, PMEPA1, PMF1-BGLAP, PNMA3, PNMA5, PNMA8B, PNP, PNPLA4, PNPT1, PNRC1, POC1B, POFUT3, POLDIP2, POLE3, POLI, POLL, POLR1C, POLR2E, POLR2J2, POLR3F, POMGNT1, POMT2, PON3, POPDC1, POT1, POU3F3, POU4F1, POU5F1B, PPFIA2, PPFIBP2, PPIC, PPP1R10, PPP1R42, PPP2R1A, PPP2R1B, PPP2R2C, PPP2R2D, PPP3CC, PRAG1, PRDM5, PRDM6, PRELID3B, PRKACB, PRKAR2A, PRMT7, PRMT9, PROSER2, PROX2, PROZ, PRR23A, PRR23C, PRR29, PRR30, PRR5L, PRRG3, PRRT4, PRSS16, PRSS21, PRX, PSMA5, PSMB5, PSMB9, PSMD11, PSMG1, PTCD1, PTCHD4, PTGDR2, PTGIS, PTP4A3, PTPN14, PTRH1, PTRH2, PUDP, PURG, PXK, PYCR1, PYDC1, QNG1, QRICH1, R3HCC1, RAB11FIP4, RAB13, RAB1A, RAB2A, RAB32, RAB40A, RAB42, RAB43, RABGEF1, RABIF, RAD18, RAD21L1, RAD52, RALGDS, RALY, RAP1GAP, RAP1GAP2, RAPGEF6, RASGRP3, RASL10B, RASL11B, RASL12, RASSF2, RASSF4, RASSF6, RASSF9, RBBP9, RBM19, RBM26, RBM28, RBM3, RBMS2, RBMS3, RBMX2, RBP2, RBP4, RBPMS, RBSN, RDH13, RELCH, RETREG2, RETREG3, RETSAT, RFESD, RFT1, RHCG, RHOQ, RHOV, RIC3, RIF1, RIMKLA, RIPOR3, RITA1, RLBP1, RMP64, RNASE13, RNASEH2B, RNASET2, RND2, RNF103-CHMP3, RNF11, RNF112, RNF125, RNF149, RNF168, RNF187, RNF20, RNF222, RNF223, RNF224, RNF24, RNF34, RNF5, RNF7, ROBO1, RORC, ROS1, RPA3, RPH3AL, RPL11, RPL12, RPL13A, RPL22L1, RPL28, RPL4, RPP14, RPP25, RPP40, RPS14, RPS19, RPS21, RPSA2, RPUSD2, RRM2, RRN3, RTL10, RUBCN, RUNX3, S100A7A, SACK1D, SACK1F, SALL3, SAMD15, SAMD5, SANBR, SAP30, SAR1B, SARAF, SARDH, SARS2, SASH1, SCAMP2, SCAND3, SCIMP, SCIN, SCML4, SCN10A, SCN3A, SCNM1, SCO1, SCRG1, SDHA, SDK1, SEC14L3, SEC31B, SEC63, SELENOI, SELENON, SELL, SEMA3A, SEMA3E, SEMA5A, SEPSECS, SERF1A, SERF1B, SERGEF, SERPINA11, SERPINA3, SERPINB9, SERPINC1, SERPINE3, SERTM1, SETD1B, SETD3, SF3B1, SF3B3, SFMBT1, SFT2D3, SFTPA2, SGMS2, SGPP2, SHC3, SHISA6, SHISA7, SHLD1, SHLD3, SHMT1, SHOC2, SHTN1, SIGLEC14, SIGLEC6, SIGLEC8, SIGLEC9, SIK2, SIPA1L1, SIRPB1, SKIL, SKOR1, SLAMF1, SLBP, SLC10A6, SLC12A6, SLC15A1, SLC16A13, SLC22A11, SLC22A15, SLC24A2, SLC25A26, SLC25A32, SLC25A33, SLC25A34, SLC25A4, SLC25A40, SLC25A48, SLC25A51, SLC26A7, SLC26A9, SLC28A3, SLC29A4, SLC2A11, SLC2A5, SLC30A2, SLC30A4, SLC30A5, SLC30A6, SLC30A8, SLC35D1, SLC35E2B, SLC35H1, SLC41A2, SLC43A2, SLC45A2, SLC4A5, SLC5A1, SLC5A9, SLC66A1, SLC67A2, SLC6A20, SLC6A3, SLC6A7, SLC7A14, SLC8A3, SLC9A2, SLFN12L, SLFN13, SLITRK3, SLITRK4, SLITRK5, SLX4IP, SMARCC1, SMC2, SMCO3, SMG9, SMIM12, SMIM9, SMNDC1, SMTNL2, SNAP29, SND1, SNED1, SNIP1, SNORC, SNRPD1, SNTG1, SNTN, SNX2, SNX20, SNX9, SOCS5, SOD2, SOHLH2, SOX1, SOX21, SOX6, SP140L, SP3, SP8, SP9, SPATA6, SPATA6L, SPCS3, SPECC1, SPEM1, SPIB, SPIN2A, SPINDOC, SPOUT1, SPPL2A, SPRY1, SPRY3, SRARP, SREBF1, SRFBP1, SRI, SRM, SRPX2, SRRM4, SS18L2, SSC5D, SSR1, SSTR3, ST3GAL2, ST8SIA3, STAM, STAMBP, STAMBPL1, STAT5B, STK17B, STK32A, STN1, STON1, STON2, STT3A, STUM, STX17, STX1B, STX3, STX4, STXBP5L, SUFU, SUGT1, SULT1B1, SUMO4, SURF6, SUSD6, SV2B, SVOP, SYCE2, SYN3, SYNGR3, SYNJ2, SYT15, SYT17, SYT2, SYTL3, SZT2, TAAR5, TACR1, TACR3, TAF1B, TAF1D, TAF3, TANK, TAOK3, TARS3, TAS2R5, TBC1D1, TBC1D19, TBC1D24, TBC1D25, TBCEL, TBL3, TBX15, TBX5, TCAF2, TCEAL4, TCEANC, TCERG1, TCERG1L, TCF23, TCIRG1, TCP10L, TDRD6, TECPR1, TECTB, TEDDM1, TENM4, TENT5B, TEX13A, TEX13B, TEX22, TEX26, TEX9, TFCP2L1, TFDP2, TFIP11, TGFBI, THBS1, THNSL2, THSD7A, TIFAB, TIGAR, TIGD2, TIGD7, TIMD4, TIMM8B, TIMMDC1, TIPE3, TKFC, TKTL2, TLN2, TLR3, TLR4, TLR5, TLR6, TLX1, TM9SF2, TMC8, TMCO1, TMCO4, TMED2, TMED3, TMEFF2, TMEM106C, TMEM130, TMEM140, TMEM151B, TMEM168, TMEM169, TMEM174, TMEM178A, TMEM186, TMEM200B, TMEM200C, TMEM213, TMEM215, TMEM218, TMEM221, TMEM231, TMEM235, TMEM242, TMEM250, TMEM266, TMEM268, TMEM79, TMEM92, TMEM98, TMIE, TMPPE, TMPRSS11A, TMPRSS5, TNFRSF10A, TNFRSF11A, TNFRSF13C, TNFRSF25, TNFRSF9, TNFSF14, TNFSF4, TNFSF8, TNNI1, TNNT3, TNR, TOGARAM2, TOP3B, TOR1AIP2, TP53BP2, TP53RK, TP53TG5, TP73, TPBG, TPCN1, TPD52, TPPP, TPRX1, TPST2, TRAF6, TRAPPC2L, TRAPPC9, TRARG1, TRAT1, TRDMT1, TREML1, TRHDE, TRIM38, TRIM48, TRIM58, TRIM64B, TRIM67, TRIOBP, TRIP11, TRIP13, TRIP4, TRMT44, TRMT5, TRMT9B, TRNP1, TRPA1, TRPM7, TSHZ2, TSLIG2, TSPAN11, TSPAN14, TSPAN3, TSPAN5, TSPAN9, TSPEAR, TTC39C, TTLL1, TTPA, TUBB6, TUSC3, TXNRD3, TYK2, TYRP1, TYW1, TYW3, UBA6, UBAP1L, UBE2B, UBE2D4, UBE2E3, UBE2QL1, UBE2V2, UBE3D, UBIAD1, UBOX5, UBQLN2, UBR4, UBXN10, UBXN11, UCHL5, UCP3, UFC1, UMAD1, UMPS, UNC45B, UNC5A, UNC5C, UPB1, UPP2, UQCRFS1, USF3, USP12, USP13, USP2, USP30, UTP15, VAMP4, VENTX, VEPH1, VGLL1, VGLL3, VKORC1L1, VLDLR, VN1R1, VPS52, VSIR, VSTM5, VTI1B, VWA5A, VWC2, VWC2L, VWDE, WASHC4, WBP11, WDFY4, WDR3, WDR70, WDR75, WDR90, WDR91, WHRN, WIPF3, WNT16, WNT2B, WNT7A, WNT9B, WRN, WT1, WTIP, XCR1, XDH, XG, XIRP1, XKR3, XKR4, XKR7, XRRA1, YAE1, YIPF4, YY2, ZBED2, ZBED8L, ZBTB3, ZBTB40, ZBTB5, ZBTB8B, ZC3H8, ZDHHC11, ZDHHC14, ZDHHC2, ZDHHC22, ZFHX2, ZFP62, ZFYVE9, ZG16, ZKSCAN3, ZKSCAN4, ZMAT2, ZMIZ2, ZNF114, ZNF157, ZNF175, ZNF185, ZNF20, ZNF260, ZNF264, ZNF284, ZNF285, ZNF287, ZNF324B, ZNF326, ZNF35, ZNF365, ZNF383, ZNF385D, ZNF394, ZNF404, ZNF41, ZNF423, ZNF442, ZNF446, ZNF45, ZNF460, ZNF467, ZNF469, ZNF471, ZNF484, ZNF486, ZNF487, ZNF488, ZNF501, ZNF502, ZNF518B, ZNF519, ZNF546, ZNF551, ZNF554, ZNF555, ZNF556, ZNF558, ZNF570, ZNF573, ZNF578, ZNF611, ZNF613, ZNF626, ZNF641, ZNF660, ZNF665, ZNF667, ZNF670, ZNF677, ZNF688, ZNF695, ZNF7, ZNF701, ZNF703, ZNF705B, ZNF705D, ZNF705G, ZNF716, ZNF730, ZNF747, ZNF766, ZNF778, ZNF780A, ZNF790, ZNF792, ZNF8, ZNF804B, ZNF816, ZNF843, ZNF845, ZNF846, ZNF862, ZNF878, ZNF99, ZNRF2, ZPLD1, ZSCAN20, ZSCAN31, ZXDA, ZZEF1
Column: JCMM-24-11254-s001.xlsx-Supplementary_Table_1-TargetScan
Caption: Table S1  Click here for additional data file

Paper: PMC7576224 (part 1 of 2)
